Paper: PMC8960383
Gene lists read by software from the paper's tables and supplementary files (Rummagene). Names were converted to human gene symbols, whatever the organism studied; row order is not kept.

Column: DataSheet2.xlsx-B_Protein_Groups_bivalent-Gene_names
Caption: Click here for additional data file
Genes (1324): RARS2, DNAJA2, PPP6R3, FASN, LBR, NQO1, RAP1B, TMEM167A, RPS7, PSMC2, PRDX4, ATL2, MCUR1, SLC33A2, TM7SF2, SOAT1, SPG21, LPGAT1, RAB4A, IPO7, SERPINH1, XPO6, CIAO2B, MGAT1, RACK1, CNIH1, STEAP3, WWOX, SMC2, RAE1, CAMLG, NDUFA3, UQCRB, TUBA1C, NT5DC2, VTI1A, YME1L1, CLCC1, NDUFB4, SYNGR1, AGL, NCAPH, ALDH3A2, HAT1, NPEPPS, TUBB4A, GEMIN4, TMED5, SMIM7, MIEF1, COX6C, PSMD1, TFRC, H4C1, CPD, CISD1, SGTA, ABHD6, NAP1L1, QPCTL, UGCG, PCNA, PRAF2, SYNGR2, SEC61B, YWHAZ, SLC27A4, ERGIC1, ARL6IP5, HSPA4L, TOMM22, CCT3, HSP90AA1, SLC44A1, TTC1, ARMC6, XPO7, RPS15A, PHB2, PCYOX1L, RAB18, CLDND1, MT-CO1, DMAC2L, CDK5RAP3, TMEM128, BCL2L1, WBP2, TMEM115, ARCN1, FAR2, PSMD6, WDR41, GOLM2, SCARB2, SPCS1, EXD2, NRAS, VPS4A, VMA12, RAB24, UBXN4, SLC39A14, PEX3, MT-CO3, DNAAF5, RPS25, SNAP23, OPA1, RAB43, OSBPL3, ARL8B, THEM6, SFXN2, COX7A2L, PIK3R4, CD47, ALG11, TARS2, ENDOD1, PCBP1, MAN1A2, MTCH1, PSME3, ITGA6, RHOA, HSPD1, EIF3F, CBR1, SNAP29, ZFPL1, SPTLC2, ABCB7, SEC61G, CYB5R1, FAR1, DNAJC11, CSTF2, COX20, NAPG, NDUFA13, TMEM87B, SLC35A3, CASP3, SERINC1, ERGIC3, SRPRB, AP2S1, CFL1, HLA-A, RPN1, MTX2, MARCKSL1, SDHA, EFNB1, SLC25A30, NDUFAF6, PSEN1, CIAO1, HIKESHI, GOLPH3, NCSTN, ANKRD28, HK2, LAMTOR3, RAB10, ACADM, SURF4, DARS2, GNAQ, CD276, PGAM5, GNG12, GXYLT1, XPO1, MANBAL, STX12, ATP6V0A2, TMPO, NCLN, TMEM179B, LMBR1, ARF4, DPH6, RPS13, TP53I11, HAX1, PSMC1, NOMO1, LDHA, HSPB1, JAM3, SLC9A7, CALU, GOLM1, SLC25A21, BCL2L13, HCCS, CADM1, DCAKD, EIF3A, DNAJC5, APOO, TBC1D15, VANGL1, FXYD6, SLC75A1, AAAS, FAM20B, ERMP1, DHRS7, DSP, GLB1L2, MARCKS, MPDU1, ITCH, MSMO1, COG6, MXRA7, MFF, ATP5PF, NQO2, VTI1B, SLC20A1, CKAP4, CLN6, UQCRC1, TUBB8, SLC1A4, HADHA, RHOB, P4HB, TRIM28, DHCR7, CCT6A, TMEM65, ETFDH, SLFN11, YIPF2, GDPD1, ATP5PO, LAMTOR1, ATP8A1, PIP4P2, DNAJC19, CDK2, RHOT1, ABCE1, PEX11B, SLC4A7, SACM1L, HS2ST1, PHB1, EIF2B3, LAMP2, DDB1, CANX, IARS1, TM9SF4, SNRPC, ELOC, CANT1, SMIM13, PCYOX1, BPNT2, SFXN1, MAGT1, PPIA, NDUFB10, TMEM177, PTGES2, NUCLEOLIN, GPAA1, ROMO1, RAB39A, SLC11A2, ITGB1, TUBB4B, SGPP1, TMX4, PARP16, VAPB, NIPSNAP1, PREB, COA3, TMEM41A, YIF1A, SLC38A3, SLC25A3, RARS1, IER3IP1, RBBP4, TUBB6, LYPLAL1, CHCHD6, REEP6, SH3GLB1, NDUFA6, SLC12A4, HMOX1, MFN2, SYVN1, EXOC7, PIP4P1, SMIM1, IPO11, DPM1, GALK1, GDAP1, MGST2, LETM1, REEP5, SUCLG1, UFD1, TUBB, POLD1, RTN3, EMC10, CCT5, ACSL1, PTK7, MLEC, COX4I1, VAMP8, MAD2L1, LDHB, SCAMP1, HNRNPF, TINAGL1, SCAMP4, COQ6, UNC45A, PRRC1, HMOX2, VDAC2, UQCC1, KRTCAP2, CDC42, LAMTOR2, TMED9, YWHAQ, ELOB, CLPTM1L, NRM, DPY19L3, LGALS1, YWHAB, FAM3C, IPO4, TMEM135, TXNDC5, FADS1, AKAP1, CTDNEP1, PPOX, ARFRP1, NUP93, ADAM10, RAB8B, RMND1, PGRMC1, PIGL, SQLE, ACP2, LEMD2, SKP1, SLC38A1, XXYLT1, TRAM1, IDH3B, GOSR2, KRAS, ALG8, RER1, SURF1, TUBAL3, TIMMDC1, MLST8, SMIM12, SCD, ELMOD2, MSH6, RAB2B, RALB, IGF2R, CYSTM1, CNP, RABAC1, TMED2, COPB2, HACD2, MTCH2, ANKLE2, ALG5, SLC39A9, SLC27A2, HSPA13, SSR4, NDRG2, DHODH, NEMP1, TMEM230, SLC35F2, GORASP2, CDKAL1, COPA, FUT8, CLCN5, GLO1, CLCN3, STXBP3, GALNT2, CD9, PPT1, UFL1, COX15, CMTM4, DERL1, MCU, RPS3A, ALDH1B1, CTNNA1, RRAS, EIF2B4, PANK4, COX5B, RPL23, DLST, ACADSB, NDUFB6, GALNT12, TIMM9, DAG1, LMNB1, AP2B1, TIMM50, TSPAN6, OCIAD1, VAPA, NDUFAF1, HSD17B4, FUBP3, HLA-C, NDUFB9, STX3, RFC5, STXBP1, BAK1, SEC62, MSH2, PIGK, TM9SF2, TMEM209, TMED1, FAF2, TELO2, OPA3, SLC7A5, NDUFS3, CHP1, EEF2, YIPF4, BET1L, TIMM44, GHITM, KHSRP, NUP205, SERINC3, GNAI3, RAB7A, HSD17B12, TMEM87A, TMEM181, SPPL2A, MAT2A, ARL1, IDH3A, EARS2, EXOC5, EMC3, RHOT2, ABCB8, TAP2, TUFM, PGAP2, SLC35A1, ABCB1, PPP6R1, TRIP13, TNPO2, MOSPD1, GOSR1, DPM3, PPP6C, TMX1, TMED10, AGTRAP, LSG1, VAMP3, RABL3, CCT2, PSMA5, KPNB1, SAMHD1, INTS5, SLC25A10, DNAJB6, STX17, SLC3A2, CLPTM1, NME1, RAB3A, ATG9A, RNF121, TMUB2, STT3A, MOSPD2, PTPN1, AGK, MTDH, SELENOK, ATP1A1, PTPRF, SFXN4, EMC6, PTDSS1, PRDX3, ATP5MK, SLC25A20, VMA21, TMBIM6, STRAP, PRDX6, PKM, FARSA, ESYT2, COPB1, BSG, CCT4, ABCD3, DNAJC7, TMED3, SLC25A24, MED27, YWHAH, NAMPT, ERLIN1, TIMM29, PCBP2, PPP2CA, RPS3, TMEM41B, ATP5F1B, PDF, ABHD12, AMFR, PTDSS2, TBL2, HLA-B, PLCG2, PIGU, SLC33A1, NCAPG, EXTL2, EEF1D, ACTG1, AUP1, GATD1, FASTKD5, KTN1, MGST3, MT-ND5, MOGS, PLIN3, PDXDC1, CAND1, LMNB2, MT-ND4, B2M, ZBTB10, CHDH, CTNNB1, DNAJB12, ATAD1, ADRM1, NDUFS4, FLOT2, PRKAR2A, NPLOC4, SFT2D3, PYCR3, RAB21, ATP5PB, STAT3, SLC19A1, UCK2, BZW1, HSD17B7, PISD, PSMC4, SLC25A22, ATP5F1D, PSMC3, SLC35B1, TMEM43, SHMT2, SCFD1, ESYT1, TMEM70, SLC44A2, HSD17B11, TMEM109, MT-CO2, TONSL, ABHD16A, B4GAT1, RPS27, SV2A, RUVBL1, NUBP2, FAM162A, PTPMT1, TDRKH, PSMD8, NSDHL, ZNRD2, MGMT, RFT1, ARMCX3, MAGED1, RHOG, HNRNPK, TM9SF1, SLC9A8, LPCAT3, STT3B, MTOR, HSPA9, FIS1, PYCR1, SCD5, PI4KA, NDUFB11, NELFB, ALG13, COA1, CD99, NUP35, BAX, TMT1B, GET3, SMPD2, TMCO1, BZW2, GOLT1B, RNF5, CDS2, GLT8D1, TSPO, VAT1, SLC35C1, MPZL1, SLC2A1, NDFIP2, COPG1, TMEM201, ABHD14B, SDHB, TES, ETFA, ANKRD13A, TMEM11, ATP5PD, PPIB, CCDC47, PSMC6, ERLIN2, RAB5A, CD63, RAB27A, LRRC59, FANCI, NDUFS1, LYRM4, CHCHD3, FAM3A, FDFT1, SIGMAR1, ATP6V1A, OCIAD2, ARID2, RAN, MBOAT2, TMED4, RAB1A, TOMM70, NFS1, RAB33B, GGCX, POMGNT2, SC5D, NPC1, EPHX1, DDOST, MBOAT7, SDCBP, NDUFB1, NDUFA12, GLCE, IDH2, ZWILCH, TMTC3, SLC25A17, CNIH4, COMT, NDUFA8, HSD17B10, ATP1B3, RINT1, UQCRQ, DSC2, TMEM38B, CD59, GPR107, TNPO3, FADS2, GALNT1, COQ3, ARMC1, CYB561D2, S100A8, ACSL4, RPL38, USE1, TAP1, SYPL1, ALDOA, POLD3, ABCC4, SUCLG2, SEC61A1, RAB5B, COXFA4, MCM3, TM2D3, VPS45, CASP14, SSR1, STARD3NL, PDCD6, VAMP7, HSPG2, ELOVL1, RFC3, HIGD2A, RAB34, SLC25A4, CERS4, ARL8A, UBE2J2, STIM1, CPT2, LMAN2, NOCT, ALG12, SLC50A1, UBE3C, GOLGA7, ATP5ME, PROCR, SMPD4, RAB5IF, ERG28, PRXL2A, NAP1L4, EMC4, MANEA, TXNDC15, YIPF5, UBAC2, PLGRKT, HACD3, DNAJC25, TUBGCP2, MANEAL, RPS20, RAP2B, BRAT1, FAM234A, SCAMP3, COQ5, CDC50A, GNPAT, ATP1B1, CYB5R3, SPCS2, TMEM168, MAN2A1, KIAA2013, MAGED2, C1GALT1, SLC25A13, TMEM258, COMTD1, M6PR, RAB3D, LYPLA1, SEC63, TOMM40, TECR, TTK, NDUFV2, VDAC3, SELENOT, SAMM50, CNBP, ATP13A1, SKIC8, PLP2, MAN1A1, RNF114, EPHA2, HSPA4, SLC5A6, POMK, COX6B1, HACL2, GPR180, TRAF7, PTAR1, MT-ATP8, UBE2G2, SLC26A11, ILF2, LMF2, ANO6, RPS19, KDSR, SDF4, LETMD1, CAND2, GHDC, CNEP1R1, STXBP2, ZDHHC13, RAB5C, JUP, LRPPRC, MGAT2, GPN1, SLC30A7, RAB3GAP2, KPNA2, WLS, CCT7, BCAP29, TCP1, HRAS, PSMD3, C1GALT1C1, GDE1, EBP, HNRNPH1, ATP11C, OAT, ALG9, RPLP1, SMCR8, F11R, ABCD1, SPNS1, RUSF1, XPO5, PIGG, NDUFA11, CYB5A, CHPT1, GNG5, AGPS, FBXL20, DNAJA3, EI24, EMC7, IPO9, PTGFRN, YIPF6, TMEM223, UFSP2, STOML2, CNOT9, SLC26A2, PSMD2, CYC1, ABCB10, GLG1, PRKAG1, SLC25A6, RAB2A, HADHB, SCARB1, FNDC3A, REEP4, PHGDH, ATP5MF, APH1A, HSPH1, TMEM126A, TMX2, RAC3, NAPA, IPO5, SORT1, TUBB2B, ACSL3, PIGA, RTN4, PSMB2, RCN1, OSTC, NDUFS8, MRI1, CHSY1, PSMC5, TMEM205, GCAT, RPS5, NSF, SCO2, OSBPL6, VIM, ATAD3A, DHRS13, PVR, NDRG1, SLC29A1, B3GAT3, BTN2A1, PELO, KDELR1, GNA11, VANGL2, SLC25A12, DNAJC10, CCT8, FAM241A, CSE1L, BCAP31, RAB9A, ORMDL1, ACAD9, GNB1, POR, IGSF8, ZMPSTE24, MMGT1, RALA, SYP, TMEM9, SPTLC1, DPAGT1, MBLAC2, GALNT7, NDUFAF2, ATP13A2, RAB38, TOMM20, EXOC6, HTATIP2, RPS16, ARFGAP1, SLC18B1, VCP, STX2, ATP2A2, DIPK2A, BNIP1, PEX12, GSTP1, SEC61A2, SLC12A7, PDHB, PTRH2, PHKB, APOL2, CD81, ATL3, HSPA5, SLC25A15, GPD2, GANAB, PRDX2, PFN1, SLC35H1, PXMP4, NAT14, TOR1AIP2, CYP51A1, RAB35, EMC2, COQ9, ATP6V1F, TMEM68, SLC35F6, ENPP1, PIGW, IPO8, SLC7A1, XRCC6, STOM, ATP6AP2, TMX3, TIMM17B, SPCS3, CDIPT, ORMDL3, NTPCR, PON2, NID1, NUP210, PRDX1, COX11, TMEM165, AIFM1, YIF1B, RRAS2, SYAP1, EXT2, PXMP2, SNAP47, FAM8A1, ATP5F1C, UQCR10, ATP6V0A1, SLC38A2, TMEM192, RPSA, CCDC51, RFC2, SSR3, SLC20A2, CSTA, COQ8A, AARS2, RPS18, GPAT4, PIGH, ALG1, UBA1, HDHD5, ELOVL5, GALNT16, LPCAT1, RNF126, B4GALT7, SLC12A6, VDAC1, FUNDC2, CHMP6, RPS11, XPOT, ICMT, RAB6B, LGALS3, DHCR24, JAGN1, HINT3, ATL1, RAB11B, OSBPL8, STX5, SLC35B2, EMC1, CLCN7, SLC25A5, TBCD, ATP6AP1, SRPRA, GNA13, TMEM63A, RAB6A, TTI1, LMAN2L, DDRGK1, NDUFAF3, PFKL, MARVELD1, ATP5F1A, TKT, ARSL, DSC1, SGPL1, TNPO1, CIP2A, NNT, CCDC90B, PDIA6, SLC30A1, GNB2, COQ8B, RCN2, SEC11A, OCLN, LSS, BRI3BP, PEDS1-UBE2V1, RPS14, CLPB, EMD, TMPPE, ODR4, SLC9A6, TM9SF3, RBBP7, STX18, DOLPP1, CXADR, BASP1, MT-CYB, ATP6V0C, STX8, CPOX, SLC35B4, ARLN, SUCLA2, ZW10, PEX2, UQCRC2, HSPA8, DPY19L1, HSP90AB1, BCAM, RAB23, GRAMD4, PI4K2A, SSBP1, MMS19, SEC22A, MGST1, ALG6, DAD1, RAB31, CMTM6, NDUFAF4, RUVBL2, NDUFS2, TRABD, IRS4, GOLIM4, RP2, RBX1, DNAJA1, ANO10, LCLAT1, STEAP2, EEF1G, NELFE, G6PC3, NDC1, ADPGK, TAMM41, GBA1, GPX8, EPRS1, GCDH, HK1, TMEM219, NIPSNAP2, APMAP, RPLP2, DHRS7B, PSMD11, MFSD1, ELOVL7, PIGP, DSG2, PLSCR1, RETSAT, PITPNB, NDUFS7, PEX10, COX5A, TMEM97, SLC25A1, OXA1L, RPS17, HM13, RANBP1, RDH13, EMC9, NCKIPSD, SCAMP2, WFS1, PEX16, TMUB1, TRAPPC5, CNNM3, CCDC167, ANKH, ACAT1, DEGS1, JTB, LMAN1, MPC2, SLC25A11, LAMP1, PSAP, NPM1, PCMT1, TOR1AIP1, EMB, OGFOD3, TOR1A, STX4, MTHFD1, XRCC5, RPS28, SLC37A4, RAB14, SLC6A6, FAM241B, MAVS, C1QBP, TSPAN3, AGPAT1, RAB8A, TRIM65, SELENOI, SLC12A2, AFG3L2, STX16, TEX264, PYCR2, VKORC1, AIMP2, MCM7, VMA22, ACTB, NDUFA5, EMC8, TLCD1, PRKCSH, PPP2R1A, CISD2, CERS6, SLC25A46, RDH14, SLC17A5, CKB, SAR1A, FKRP, GLT8D2, STX7, ANAPC7, SDHD, DCD, C18orf32, SLC16A1, PIGT, INF2, SFXN3, RPS12, ATP6V0D1, TMEM33, TMEM256, ACBD5, ATXN10, RAB32, TOMM5, GCN1, TXN, TMEM14C, RAB42, SLC25A25, MT-ND3, TMT1A, TIMM22, SDHC, PGRMC2, PIGS, NDUFV1, CYB5B, SLC1A5, SEC22B, GAPDH, MTX1, QSOX2, YIPF3, STX10, TMEM243, ATP5MG, IMMT, CTPS1, EIF3E, VMP1, EEF1B2, CD151, NDUFA10, ACTR2, SCO1, PFKP, L2HGDH, PRKDC, NT5C3A, TRIM4, RAB1B, RDH11, SDR39U1, RAP1A, TAPBP, FKBP8, CYP20A1, RPL11, SUN2, RPN2, PDIA3, AP2A1, CERS2, IKBIP, OSBPL1A, PPP2R2A, ACADVL, RAB13, YWHAE, TLCD3A

Column: DataSheet2.xlsx-C_Protein_Groups_monovalent-Gene_names
Caption: Click here for additional data file
Genes (1132): WDR26, DNAJB6, SMC2, LRRC1, GNB1, UBE3A, RPS24, NATD1, UQCRC1, DENR, FKBP8, CWF19L1, GNB1L, HNRNPA2B1, BCAP31, EXOSC4, HNRNPM, POLR2H, DCTN2, PRDX5, RAB5C, RPL12, TSN, PEPD, COPB1, TSG101, APOBEC3C, ARMC8, PNMA2, XPO1, NCKAP1, PMPCB, NFU1, RPS21, CSTB, RANGAP1, ABCF1, DAP3, ATAD3A, CKAP5, SNRNP200, CCT5, TXNDC17, FHL1, HMOX2, ALDH7A1, EIF4EBP1, MAT2A, NAMPT, ABI2, TMED9, VPS29, NPM1, RPS14, ZC3HC1, PSMF1, RPP30, ACTR2, ZWILCH, VARS1, GATD3, HDAC2, GSTM2, SNRPB2, CAPZA2, TMX1, KIF1A, RPS28, PLS3, MCM3, RTCB, UCHL1, CD2AP, PTBP1, SLC25A3, ANP32B, SH3GLB1, RNF40, YWHAQ, IAH1, PAPSS1, SPRYD7, RPA1, FLII, VDAC2, TXNDC12, MT-CO2, PSMB4, SMC3, KIF2C, SMYD5, BZW1, RAE1, AMOT, NME1, NHLRC2, ARPC3, ASRGL1, VPS28, CUL2, NRDC, ATP6V1A, DLAT, PFAS, FLAD1, NTPCR, GPRASP2, ASMTL, ACAT1, RPS11, PSME1, CORO1B, TRIM32, SDHB, DCTPP1, DHCR7, CUL3, PITRM1, PFDN2, PHGDH, RANBP2, PYGL, TUBAL3, TBCD, MSH2, RAB18, SNRPC, RUVBL2, MARCKS, USP7, CTNND1, SLC25A11, HAGH, UCK2, RBBP4, HSP90AB1, TAGLN2, SUCLG1, SSB, CLTC, RBBP7, CMAS, HNRNPU, NPEPPS, PPP2R1A, NME7, PFN1, MAGED1, AP3B1, KDM3B, DLD, GDI2, LIN7C, HGH1, CCDC47, ANXA11, RRM2, MINDY3, RPL23A, LMNA, NELFE, UBE2L3, TRIM25, HSPA5, MRPS22, SLC25A5, SH3GL1, SEC24A, CIAPIN1, DNAJA2, TARS2, NASP, CAND1, PRKAB2, PPP4R3B, YRDC, EXOSC7, SSR4, PRIM2, HDHD5, CARM1, GLOD4, SRP14, NTMT1, INO80C, CYFIP1, ELOB, AS3MT, RTCA, PSME2, CPOX, NUP205, DDX41, TMPO, MVD, ARHGDIA, DCXR, CAPZB, FARSB, DTNBP1, IDH2, IRAK1, PSMD11, GMPS, FABP5, ELP2, GSTM3, VBP1, PDK1, ADO, CMTR1, MTOR, KPRP, SELENBP1, RANBP1, PSMA1, RPS8, CENPM, SPTBN1, NAP1L4, HNRNPL, CEP44, FAR1, RPL5, PML, ZW10, RPL3, DPYSL2, ATP5PB, GART, USP10, LYPLA2, RPL14, NUBP2, MTREX, NUP50, ACTL6A, CNP, DCUN1D5, LSM12, DLG1, IQGAP1, EIF2B1, POLR2E, LARS1, PRDX4, RPS12, ACTR3, ATXN10, PRTFDC1, DCK, PNPO, EIF3B, THOC3, ARF4, GRB2, EEF1G, MDH1, NAXE, TTK, GTF3C5, EMC7, HTRA2, CAD, NELFB, RPS16, SRSF3, SERBP1, P4HB, TECR, CAPN2, ZRANB2, NACA, COXFA4, ARPC2, HSP90AA1, ALDH2, GLUL, LANCL1, TRIM28, OSBPL11, DYNC1H1, PELO, PGM3, FHL3, HDAC1, RPL23, IGF2BP3, NUDT5, VAPB, COPS6, NUB1, TKT, RAB1B, CAMK1, SNRPD1, ATP5F1C, CDC45, GPX4, COASY, HUWE1, CHMP1A, SEC23A, RPL18A, AGK, PSMA6, ATP5F1B, SRRM2, GAPDH, PCID2, EIF4E, COX17, H4C1, GMDS, UBA3, CISD2, ELP3, RABGGTB, PTCD3, LPCAT1, KHDRBS1, GTF2I, PSMD3, YWHAB, ISOC2, DNAJC7, TCOF1, CTH, TPM3, ELP5, PPAT, KRT18, UFC1, ALDH3A2, EMC1, PSMA2, ASNS, RPL10A, MOCS2, SRSF1, KIF4A, ACTB, SPCS3, GFPT1, PSMC1, SFXN1, ZNF207, HNRNPR, CSK, AP2B1, RPS27, TMED10, WDR18, PAICS, ABHD14B, RACK1, PARP1, LRRC59, TRMT6, AIMP2, G3BP1, TELO2, EMC2, CASP14, RAD50, PCNA, TIGAR, PRKAG1, UBXN1, ALDH1B1, MCMBP, RPL11, RAB6A, JUP, TSLIG3B, MTHFD1L, RNPEP, AURKB, PPP6R3, PURA, IPO7, VPS4A, RNF20, CNOT9, TBK1, GAPVD1, CCT3, UPP1, COPS5, HAT1, MCM7, RPN1, ILF3, TMEM33, ATP7A, BIRC6, BUB3, EIF2B3, SMC1A, MAD2L1, FIBP, GPX1, TSEN34, TBC1D15, SLC3A2, CCS, OSGEP, CACYBP, HSPD1, CNOT7, INTS11, MAPK9, HLA-C, FLNA, OTUB1, RTRAF, DNPEP, TUBB4B, APMAP, PPCDC, PBK, PPP1CA, SRR, ACADVL, EDC3, QTRT2, EIF3I, PPP5C, KBTBD4, PRDX6, AAAS, RPS17, PGRMC1, SPTAN1, RNH1, POLR2C, PITPNB, SNRPA1, DCAF7, KLC1, PRDX3, COPB2, RAB21, MRPS35, PRPF19, APIP, EIF4E2, CAMK2D, PPP1CC, TRAF2, NAA15, GMPPA, RFC2, AIP, YWHAE, CLUH, AIMP1, TRIP12, SF3B2, CLP1, PSMC2, PSMD2, GPN1, SRP68, NSUN4, RPS2, MCM6, ELP4, RPS19, OIP5, GCDH, MID1, PSMD14, PALLD, NT5DC1, CCT2, LIN7A, LBR, WRNIP1, TPI1, SNRPD3, HNRNPDL, CASP3, ADAR, PPP6C, TRIM65, FAM162A, PGLS, PHB2, CYFIP2, CDC73, MPP2, DHX15, UBA6, PDCD6IP, ATP5F1D, SLC25A6, MAPK14, SKIC3, RHOT1, MMS19, KHSRP, RPL7, KPNB1, RSAD1, ALDH18A1, ILF2, PFN2, OSBPL9, SERPINB6, NEDD1, GGCT, HDAC6, CANX, FTO, VPS11, RCC1, EGLN1, NAE1, PPP4C, HADHB, RNF25, GSK3B, PSMC5, PTER, TRMT112, HSD17B8, MYD88, RPS3, RAB11B, PDIA6, ISCU, AAMDC, SPCS2, WASF2, UPRT, SERPINB1, RPL27, USP24, CPSF3, NUP107, DFFA, VDAC1, ACLY, CCT7, CAPZA1, WASF1, MTPAP, CORO1C, ATP6V1E1, CHUK, SCLY, PSMB1, SMAP1, SLFN11, UFD1, CNOT11, NIT1, TBCB, ARMC6, PTGES3, SARS2, AP1M1, RPL37A, RPL30, MAT2B, PLD3, PRKDC, PEF1, GCAT, GATD1, BRK1, PCBP2, CCDC6, GCN1, STK4, COX4I1, CARS1, PPP1CB, IPO9, ACACA, VPS33A, NCAPG, MAEA, CTBP1, RPS7, MRE11, SEC61B, ELAVL1, NUBP1, SEC61A1, UFSP2, CCT8, PGP, GPS1, SEC63, DSN1, ATP5MK, PARK7, RPS15A, IDE, CASK, FNTA, HSPA8, PM20D2, PRDX1, RELA, TUBB, HSPH1, CSTA, XRCC6, RCC2, ATG4B, FASN, HSPA14, GANAB, TMLHE, PSMC3IP, PRMT3, AGAP3, CTTN, NUP155, PFKL, CSDE1, PFKM, PSMC3, HEATR3, RPN2, RBX1, ATP6V1B2, KCTD7, DDOST, PSMC4, LRRC40, SF3B1, ERLIN2, RPLP2, PGAM5, SLC25A13, CAPN1, DSP, AAMP, PRKAA2, RPIA, CSNK2A2, SCO2, IPO11, PYCR1, BRAT1, TNPO1, NUDC, CFL1, PSMB5, G6PD, UBLCP1, NPLOC4, SUCLA2, RPL22, RBIS, EEF2, EMD, VIM, PDCD2L, HSPBP1, ARAF, RPS25, GPHN, CNN2, PSMB2, LANCL2, ACADM, CDK9, HEXIM1, KPNA3, MYH9, RANBP9, XPOT, DNAAF5, AMPD2, SHMT1, SUPT16H, GSR, PDCD6, MTPN, PDLIM5, ATP2A2, PCMT1, PRMT1, SNX9, SYNCRIP, RARS1, NUCLEOLIN, PPP2R2A, PFKP, MPP1, ELP1, MIS12, GPD2, MTAP, YWHAG, KCTD6, UBE2L6, HACD3, DBN1, CYB5B, CDK2, RTN4, NCAPH, TTLL12, ELOC, SHC1, CIAO1, ATP1A1, FLNB, LDHA, ACYP2, DSG1, RFC3, DHX9, SLC25A10, PSMD10, PRKAR2A, HMGCS1, DDX1, PCBP1, CSRP2, DRG1, NEDD4L, WDR41, VCP, MCM5, HACL2, PRC1, DIABLO, WDR73, TIMM50, SERPINB12, PLCG1, PYCR3, HDHD3, RPA2, STAT1, AFG3L2, IMPDH2, ATXN2L, NCDN, UBE2S, SEC11A, CSE1L, DBNL, PAPSS2, PRKAR1A, KARS1, DPYSL3, GEMIN5, SLC25A22, SLC7A5, BSG, CMBL, RAB10, RBPJ, LDHB, TRAPPC4, AZGP1, PMPCA, ACP6, FN3KRP, PDHB, CNBP, NOC4L, GOPC, YWHAH, HAX1, RTN3, NAA10, ITPA, NUDT16L1, POLD2, CIAO2B, MGST1, DOCK7, HNRNPH1, MCCC2, SKIC8, AHCY, ATG7, CCT4, KDM1A, CTPS1, RPRD1A, LSM14A, HSPA4L, ALDH9A1, TP53, TARS1, AUP1, CRKL, KPNA2, RRM1, FBXO22, ATP5F1A, ADSL, EEF1D, PPM1G, UNC45A, TRMT10C, ENO1, RFC4, SUGT1, TXLNA, HNRNPK, ENY2, SPC24, PSMA5, PRDX2, SNX6, POLR2A, INPP4A, BPNT1, TRAP1, HSDL2, DNAJA1, EXOSC2, PPIA, SEC23IP, OPA1, WDHD1, DHTKD1, EFTUD2, MCM4, EEF1A2, DDB1, OGT, USP5, PHKB, RPL26, EIF4A3, GALK1, KIF22, EPRS1, TDP2, DDX6, CDC37, TK1, SEC23B, PPP2CA, SMC4, RCN1, HSD17B12, CUL5, HPRT1, DSTN, TUBB2B, PBDC1, ACTR1A, HADHA, TXLNG, ISYNA1, FHL2, CNN3, TXNL1, PANK4, GLRX5, PUF60, HCFC1, CPVL, SNX1, MCTS1, IARS1, GEMIN4, RBM22, SNRPF, MRPL14, DSC1, HNRNPAB, ELP6, BCAT1, TBC1D4, PLCG2, TPP2, GNAI3, GNB2, TUBB4A, ACTG1, SERPINH1, RRBP1, SSBP1, RFC5, TRIP13, FXR1, DCD, ATP1B3, SUMO1, GCLM, TXNDC5, HNRNPA3, NUDCD1, DERA, SEC22B, NOSIP, ISOC1, VPS35, IGF2BP1, RPLP1, PLPBP, ATP5PO, PSMG1, DCP1A, KIF11, AIFM1, PTPN11, POLR2B, TXN, SIAH1, IDH3B, HMGCL, DIS3, RRM2B, PSME3, CBR4, HSPA4, IPO8, XPO5, DTL, ECHS1, PSMC6, IMMT, NADK2, DCTD, MGMT, SF3B3, HSPA9, KIF5B, ADSS2, CIAO3, CAPNS1, MAP4, PRRC2C, S100A9, CBS, TUBA1C, RSU1, BID, NDUFS3, RIPK1, PKM, ETFA, MSH6, ADI1, SNX4, RANBP3, NT5DC2, BAG2, NADK, HSPB1, UQCRC2, NUP93, ESYT1, YWHAZ, CPNE7, RUVBL1, ACBD3, ARG1, COPG1, DUT, SKP1, DYNC1I2, ACP1, PSMA3, SNX5, FARSA, TUBB8, OGFR, DDX5, GGA2, DCTN6, HNRNPD, CHEK1, KEAP1, TOE1, PRIM1, RECQL, GLRX3, GGH, XRCC5, CCAR2, RPS23, NSUN2, TUBGCP2, TM9SF3, DICER1, ACTR5, VAPA, COPA, PITHD1, RPSA, STAT3, RPA3, PDIA3, RPS5, RPL9, PSMD6, PPA1, CTPS2, RCN2, SAMHD1, SPTLC1, SACM1L, XRN2, UBE2I, HSD17B10, PSMD1, PRMT5, AP2A1, ARCN1, ACAT2, SEC13, RAB14, GTF3C4, COPS3, HNRNPF, DNAJC9, ATOX1, IRS4, WDR77, RNF114, CBR1, UGGT1, LYPLAL1, CAMK2G, RPS13, ATAD3B, DNAJC10, RAB2A, C1QBP, EEF1B2, GCLC, ARFIP1, S100A8, HCCS, PABPC4, CDK5, UCKL1, ABI1, PDHA1, PHB1, FAF2, IPO4, PPP4R3A, RPS3A, NEK9, KCTD12, ATP5ME, HK2, HLA-A, PGRMC2, NUMA1, DARS1, VPS37B, KPNA1, CPPED1, RPL8, HPF1, RPL24, RPL38, DPYSL5, MIF, SRP54, CTBP2, RPS18, RPS20, TUBB6, NCBP1, SRP72, ARL1, FTH1, SEC24C, RAB7A, LRPPRC, RAN, UBA1, TFRC, GSDMA, IBA57, STRAP, TUFM, HNRNPA0, CTSD, DDX17, SDHA, PTPMT1, DAD1, RTF2, PPA2, TCP1, MTHFD1, THOP1, GLDC, WDR45B, NAP1L1, DPM1, EBP, PABPC1, ALDOA, DARS2, ALKBH4, IPO5, EDC4, NDUFS2, SMNDC1, PSMG2, TMEM97, SLC1A5, GHDC, LMNB1, ERO1A, RAB1A, TRIM33, UBE2M, KCTD5, ACADSB, BANF1, SRPRB, SMARCC2, TXNRD1, PPIL1, LTF, TCAF1, CCT6A, SNRPD2, CNOT1, SRM

Column: DataSheet2.xlsx-D_Enriched_Ras_GTPases_biv-Gene_names
Caption: Click here for additional data file
Genes (42): RAB32, RALA, RAP1B, RAB31, RAB3D, RALB, RAB23, RAB13, RAB2B, RAB2A, RAB42, RAB5B, RAB6A, RAB1A, RAP1A, RAB14, RRAS2, RAB10, RAB18, RAB5C, RAB39A, RAB7A, RAB24, RAB43, RAC3, RAB34, RAB35, RAB8A, RAB33B, RAB21, RAB9A, RAB8B, RAB27A, RAB1B, RAB38, RAP2B, RRAS, RAB11B, RAB3A, RAB4A, RAB5A, RAB6B

Column: DataSheet2.xlsx-E_Enriched_Ras_GTPases_mono-Gene_names
Caption: Click here for additional data file
Genes (16): RAB21, RAB7A, RAB6A, RAN, RAB1B, RAB11B, RAB1A, RANBP9, RAB18, RAB10, RANBP3, RAB14, RAB2A, RANBP2, RANBP1, RAB5C
